Gene lists read by software from the paper's tables and supplementary files (Rummagene). Names were converted to human gene symbols, whatever the organism studied; row order is not kept.

Genes (6): EZH2, PRMT1, DNMT1, LRPPRC, HDAC9, ALKBH5
Column: fimmu-14-1323581.nxml--Key_molecular
Caption: Epigenetic regulation of PD-L1 expression ( **Table 1**)  Epigenetic regulation of PD-L1 expressionHDACEZH2PRMT1DNMT1PD-L1L2-SELRPPRCALKBH5

Paper: PMC10754529
